Paper: PMC3680356
Gene lists read by software from the paper's tables and supplementary files (Rummagene). Names were converted to human gene symbols, whatever the organism studied; row order is not kept.

Column: v1.xml-Table_2-Gene
Genes (32): SERPINA3 KRT77 TUBB6 ACTB TTR SRP68 ACTC1 TUBB4B PIGR DCD ALB POTEE HRNR ECM1 TUBB2A POTEJ POTEF IDUA TUBB DSP ACTG2 LARP1 POTEI FLG2 ACTA2 ACTA1 CASP14 APOA1 TUBB3 TUBB2B ACTG1 APOE

Column: v1.xml-Table_3-IgG_complex
Genes (22): ENO1 F5 KEAP1 LMNA BIRC5 PLA2G5 SERPINE1 VCP PSMB6 MYC HIF3A CD2 ENO2 NOTCH2 ADAMTS13 CEMIP TLN1 VWF CD86 PRDX6 BCL3 ELOA
